Source: Rummagene, which extracts columns of genes from supplementary tables. Genes are given as human symbols even where the study used another organism, and not in the table's order.

Genes (30): ADNP, ARHGAP24, BTG2, CCL1, CDC25A, CNTFR, CPEB3, CREBL2, EHD1, EIF1AX, FBXO11, MRPL9, NBEA, PCBP1, PCSK6, PDCD4, PPARA, RAB11A, RAB6A, RECK, RP2, SOX2, SOX5, SOX7, SPART, STAT3, TAGAP, WWP1, YAP1, ZCCHC3
Column: JCMM-25-575-s001.docx-3-Gene_Symbol
Caption: normal AML (CN‐AML) and wild‐type NPM1 without FLT3‐ITD were included in the study (Table **S1**)  Supplementary Material  Click here for additional data file

Genes (140): ACOX1, ADAMTS18, ADAMTS5, ADGRL2, AP2A1, ARHGAP20, ARHGDIA, ARL2, ATF7IP2, ATP2B2, ATXN2, BAG5, BFAR, BMPR1A, BTG2, BTRC, C1orf21, CASR, CBFA2T3, CCND2, CCNE1, CD28, CDC25A, CDC42, CDCA4, CDS2, CHEK1, CHORDC1, COPS2, COPS7A, COPS7B, CPD, CPEB3, CRIM1, CTDSPL, CUL2, CX3CL1, DCBLD2, DEDD, DIXDC1, DLL4, DNAJA2, EFNB2, EGLN2, ELMO2, FCHSD2, FGF7, GGA3, GLS2, GLUD1, GNAI3, GORASP2, GRM7, HECTD1, HOXC11, HSPG2, KCNJ2, KIF1B, KIF1C, KIF21A, KIF23, KIF5A, KLC2, KPNA3, KPNA4, KRTAP4-4, LAMC1, LMAN2L, LRIG1, LRIG2, LRP6, LYPLA2, MAP2K1, MAP4, MAPRE1, MIPOL1, MNT, MRAS, MTMR4, NEBL, NFE2L1, NRP2, OMG, PAFAH1B1, PCDH9, PDCD4, PDPR, PISD, PLEKHA1, PLXNA2, PPFIA3, PPM1A, PPP2R1A, PPP2R5C, PSKH1, PSME3, PTH, PTHLH, RASL12, RASSF5, RNF111, RNF125, RNF138, RNF41, RSBN1, SCOC, SIAH1, SIDT1, SLC13A3, SLC2A14, SLC4A4, SMAD3, SMURF2, SMYD5, SNRK, SON, SPTBN2, STK33, SUPT16H, TAF15, TGFBR3, TLK1, TMEM121B, TMEM33, TRIP10, UBE2V1, UBE4B, USP14, USP15, USP25, VAMP1, VAMP8, VAT1, WBP11, WDR47, WDTC1, WNT3A, YWHAQ, ZCCHC3, ZNF423
Column: JCMM-25-575-s001.docx-4-Gene_Symbol
Caption: normal AML (CN‐AML) and wild‐type NPM1 without FLT3‐ITD were included in the study (Table **S1**)  Supplementary Material  Click here for additional data file

Paper: PMC7810923
